Source: Rummagene, which extracts columns of genes from supplementary tables. Genes are given as human symbols even where the study used another organism, and not in the table's order.

Genes (9): AMER1, BIRC3, CDKN2A, MAP2K4, RB1, SMAD4, SMARCB1, STK11, VHL
Column: v1.xml-Table_2-Category

Paper: PMC13593762
